Paper: PMC6930685
Source: Rummagene, which extracts columns of genes from supplementary tables. Genes are given as human symbols even where the study used another organism, and not in the table's order.

Column: 13059_2019_1919_MOESM13_ESM.tsv--Gene
Caption: our analysis on a panel of 53 known cancer driver genes [2] (Additional file **13**)  Additional file 13: Table S10. List of cancer driver genes used in this study [2]. (TSV 312 bytes)
Genes (53): AKT1, BRAF, CASP8, CDH1, CDKN2A, CHEK2, CTNNB1, DDX3X, DICER1, EGFR, EP300, ERBB2, ERBB3, ERBB4, FBXW7, FGFR2, FGFR3, FLT3, GNA11, GNAQ, HRAS, IDH1, IDH2, KEAP1, KIT, KMT2C, KRAS, MAP2K1, MET, MTOR, NFE2L2, NOTCH1, NRAS, PIK3CA, PIK3R1, PPP2R1A, PTPN11, RAC1, RASA1, RB1, RHEB, RHOA, RRAS2, RUNX1, SETD2, SF3B1, SMAD2, SMAD4, SPOP, TGFBR2, TP53, VHL, ZFP36L2

Column: 13059_2019_1919_MOESM15_ESM.tsv--Hugo_Symbol; 13059_2019_1919_MOESM15_ESM.tsv--Entrez_Gene_Id
Caption: have been manually curated as oncogenic or likely oncogenic from OncoKB [37] (Additional file **15**)  Additional file 15: Table S12. List of mutations in cancer driver genes annotated in Oncokb [37]. (TSV 4 kb)
Genes (9): CDH1, FGFR3, IDH2, NFE2L2, NOTCH1, PPP2R1A, RAC1, RHOA, TP53

Column: 13059_2019_1919_MOESM14_ESM.tsv--gene_id; 13059_2019_1919_MOESM14_ESM.tsv--gene_name
Caption: of them (after excluding potential false-positive mutations; see the “Methods” section and Additional file **14**)  Additional file 14: Table S11. List of mutations in cancer driver genes after further elimination of potential false positives. (TSV 97 kb)
Genes (31): AKT1, CDH1, CTNNB1, DICER1, EGFR, EP300, ERBB2, ERBB3, FBXW7, FGFR2, FGFR3, GNA11, IDH1, IDH2, KEAP1, MAP2K1, NFE2L2, NOTCH1, PIK3CA, PIK3R1, PPP2R1A, RAC1, RHOA, RRAS2, RUNX1, SF3B1, SMAD2, SPOP, TGFBR2, TP53, ZFP36L2
